Paper: PMC8898985 (part 6 of 12)
Source: Rummagene, which extracts columns of genes from supplementary tables. Genes are given as human symbols even where the study used another organism, and not in the table's order.

Column: NIHMS1734801-supplement-1734801_Supp_table.xlsx-5B-Mediolateral_Neuroblasts_1
Caption: at WiCell confirmed normal karyotype of all donor lines. Donor meta-data are included in **Supplementary Table 1A**
Genes (121): AGTR2 AIPL1 ALPK3 AMBN ANKMY1 APOH ARHGAP28 ATOH8 ATP4B B3GNT5 BEST1 C1QL1 CABP5 CARTPT CBX2 CCDC63 CCDC85C CHAF1B CHST5 CILP2 CLRN2 COL4A4 CORIN CTSE DCX DDAH2 DNAJC22 DNASE1L2 DPYS DRAXIN DSCC1 DUSP9 DVL3 E2F7 EBF1 EBF3 ENPP3 ERCC6L ESCO2 FBLIM1 FOXA1 FOXA2 FOXD2 FOXP4 FSIP1 FUT4 GABRR1 GADL1 GCNT3 GFRAL GPC2 GPR149 GPX5 HEATR9 HEPACAM2 IGF2BP1 IGFBPL1 IGSF5 IQCF5 IRX4 ISLR2 KIF26A KRT19 KRT20 LHX1 LRRN4 MARCO MEX3A MLPH MMP7 MMS22L MROH2B MS4A15 MYOM3 NEUROD4 NKX6-1 NKX6-2 OAS2 ONECUT1 P2RX2 PARD6B PHF21B PHOX2A PMFBP1 POSTN POU2F2 POU4F1 REG4 RP1L1 RSPO4 SALL1 SALL4 SERPINB7 SH2D7 SIM2 SLAMF8 SLC2A4 SLCO5A1 SOX11 SOX12 SOX4 SPNS3 STK31 STK32B TAX1BP3 TCF19 TEAD4 TES TGM3 TMEM213 TRABD2B TRAF4 TRIM14 TRIOBP UNCX VASH2 WFDC9 WNT10B WNT8B ZC3HAV1L ZP1

Column: NIHMS1734801-supplement-1734801_Supp_table.xlsx-5B-Mediolateral_Neuroblasts_2
Caption: at WiCell confirmed normal karyotype of all donor lines. Donor meta-data are included in **Supplementary Table 1A**
Genes (115): ADAD2 AFP ASCL1 BARHL1 BARHL2 BNC1 BTNL9 C1QL4 CAPS2 CBX2 CCDC187 CELA2A CHST5 CLEC3A COL22A1 CRABP2 DBF4 DBX1 DCX DDAH2 DHRS7C DISC1 DLL3 DMRTA2 DMRTB1 DRAXIN DSC1 EBF3 EFNA4 EMX2 ENPP3 EPB41 EPPK1 FCRL5 FGA FOXA2 FSCN2 FTCD GATA2 GATA3 GLIPR1L2 GNB3 GPC2 HEPACAM2 HSPB7 IAPP IGF2BP1 IGF2BP2 IGFBPL1 IGSF9 INSM1 IRX1 IRX2 IRX3 ITGA2 ITPRIP KCNN1 KIF7 KLHL35 KLK4 LAD1 LHX1 LHX5 LMNB1 LPIN3 MAB21L2 MEX3A MSI1 MYOZ3 MYT1 NAA11 NKAIN3 NKX2-4 NPFFR2 NUAK2 OTX1 OTX2 PAX6 PHF21B PITX2 PNLIPRP1 POU3F4 POU4F1 PPP1R18 PRR22 PRSS27 PRSS41 PTGIR PXYLP1 RASSF7 RBPMS2 RGS9BP RND3 ROBO3 SCNN1G SCRT2 SERPINA11 SKIDA1 SLCO5A1 SOX11 SOX12 SOX14 SOX4 SPATC1 SPTA1 TACR2 TAL1 TAL2 TRAF4 TSTD1 UNCX USH2A VCAN ZBTB12 ZFP69

Column: NIHMS1734801-supplement-1734801_Supp_table.xlsx-5B-Mediolateral_Neuroblasts_3
Caption: at WiCell confirmed normal karyotype of all donor lines. Donor meta-data are included in **Supplementary Table 1A**
Genes (124): ADAMTS14 ADAMTS7 ADGRG3 ALDH1L2 ALX1 AP1M2 ARHGAP28 B3GNT5 BARD1 BCL3 C1QL1 C1QL4 C2CD4D CASP3 CATSPERD CBX2 CDH26 CEACAM20 CENPO CEP72 CFB CNTN5 COL10A1 CUBN DACH1 DBX1 DCX DNAJC22 DPYSL3 DRAXIN DUSP4 EBF1 EBF3 ELF4 ELOVL2 EPB41L4A EPB42 FADS2 FAM227B FBLIM1 FOXA1 FOXA2 FOXD2 FSIP1 GAS2L3 GLIPR1L2 GPC2 GPR141 GREM1 GULP1 HOXD11 IFNLR1 IGF2BP2 IGSF5 IHH IL11 IL17RE IL22RA1 IL36R INSRR IRF6 IRX1 ISLR2 KLRG1 KRT79 LGALS12 LMNB1 LMX1A MARVELD3 MEX3A MLPH MMP11 MMP7 MN1 MORN3 MUC5B MYC MYOCD NKX6-1 ONECUT1 ONECUT2 PAPLN PARD6B PHF21B PRSS22 PTCH2 PTGIR PTPRQ RAD51B RASEF RNF152 SACK1G SBK1 SCIMP SCNN1G SERPINA7 SH2B2 SH2D4B SH3BP2 SIM2 SLC45A2 SLC6A14 SLCO5A1 SOX11 SOX4 SRPX STAB2 STK32B TES TMEM207 TMEM239 TRIM67 TTLL4 TUBB2B UBE2U VAV2 VEPH1 WDR72 WDR86 WIZ WNT7B ZBTB42 ZFP82 ZP1

Column: NIHMS1734801-supplement-1734801_Supp_table.xlsx-5B-Mediolateral_Neuroblasts_4
Caption: at WiCell confirmed normal karyotype of all donor lines. Donor meta-data are included in **Supplementary Table 1A**
Genes (125): ACKR5 ACP7 AFP AGPAT2 ALX1 ANKRD2 APLF ATP8B3 B3GNT5 BCAM BHLHE23 BMP7 C1QL1 C1QL2 C1QL4 C3 CACNG7 CASP3 CCDC88C CD8A CIITA CLRN2 COL26A1 CPVL CRABP2 DACH2 DCX DDAH2 DMBT1 DNAJC22 DPYSL3 DYTN EGFLAM EOMES EPHA8 F2RL3 FABP12 FANCA FIGNL2 FOXA1 FOXA2 FOXD2 FSCN2 FSIP1 FUT4 GABRR1 GABRR3 GALNTL5 GPC2 GREB1 HOXA1 IAPP IGF2BP2 IGF2BP3 IL22RA1 IL5RA IRX4 ISLR2 ITGA2 KCNH6 KCNJ15 KIF26B KIF27 KIRREL2 KLF14 KRT27 LHCGR LIN28B LMBR1L MAB21L3 MEIS2 MEX3A MICALL2 MSI1 MUC2 MYC MYLK4 MYZAP NKX6-1 NOD2 NREP OLIG3 ONECUT1 OTOG PAX6 PHF7 PITX2 PKHD1 PLBD1 PMFBP1 POLH PPP1R3A PRR11 PTPRH RBP1 REM2 RHBDF2 RIMS3 RTN4RL2 S1PR2 SALL3 SIM2 SLC25A43 SLCO5A1 SMC1B SOX11 SPSB4 SRPX STEAP3 STX19 TAS1R1 TCAF2 TECTA TES TJP3 TMPRSS7 TNK1 TRIM67 TRPV6 TUBB2B UNCX VASH2 WDR72 WTIP ZP1

Column: NIHMS1734801-supplement-1734801_Supp_table.xlsx-5B-Mediolateral_Neuroblasts_5
Caption: at WiCell confirmed normal karyotype of all donor lines. Donor meta-data are included in **Supplementary Table 1A**
Genes (123): ACP7 ADAD2 ADTRP AIPL1 AIRE ALDH1L2 ALX1 AMH ATP1A4 ATP6V0D2 AWAT2 BARHL1 BATF3 BPIFA3 C1RL CACNA1F CCDC178 CCDC38 CCDC70 CD8A CHRND CLDN17 CNGB3 CPA3 CPLX4 CXCR4 DENND1C DHRS7C DKK1 DMC1 DPF3 DRAXIN DSG3 E2F7 ECT2L EMX2 FEV FMO4 FOXB1 FOXD2 FOXN4 GATA3 GDF6 GK2 GNAT3 GPC2 GPR156 GPR50 GRAP2 HCAR2 HTR6 IL13RA2 IL33R INHBE IRX1 IRX2 IRX3 ITGA2 KCNG1 LAT2 LAX1 LHX1 LHX5 LMO1 MAB21L2 MB MEX3A MLPH MSX2 NKX6-1 NMRK2 NRK OTOR PATE2 PCDHGA6 PFN3 PITX2 PKHD1 PLSCR5 POU2AF1 RAB25 RAG1 RAX S100A3 SACK1A SACK1G SCRT2 SHC4 SKIDA1 SLAMF6 SLC2A7 SLC9C1 SOX11 SOX14 SOX4 SPMAP2L SPMIP8 SPTA1 STAP1 TAL1 TBX19 TCF23 TERB1 TERT TFAP2A TFAP2B THEMIS2 TICAM2 TICRR TIGD3 TMEM82 TREH TREML2 TRIM10 TRIM14 TRIM42 TRIM71 UNCX UNG WAS ZBTB12 ZBTB39 ZC3HAV1

Column: NIHMS1734801-supplement-1734801_Supp_table.xlsx-5B-Medium_Spiny_Neuron_D1R
Caption: at WiCell confirmed normal karyotype of all donor lines. Donor meta-data are included in **Supplementary Table 1A**
Genes (140): ABI3 ABRA ACTN1 ACTN2 ACVR1C ADAMTS3 ADCY5 ADORA2A ADRA2C ANKRD33 ANKRD63 ANO2 ANO3 ARHGAP10 ARHGDIB ARPP21 ASB11 ASIC4 BCL11B C1GALT1 C6 C7 C9 CAMK4 CBR3 CD27 CD3E CD4 CHAD CHRM4 CHST15 CKM CLDN2 CLEC12A CLSPN COCH COL4A3 CSF2 CYP2S1 DACH1 DCLK3 DGKB DLX6 DRD1 EPM2A EPO EPOR ERCC6L F2 FGF3 FOXO1 FRRS1 FUT1 GABRD GNAL GNG7 GPR155 GPR18 GPR6 GPR88 GPRIN3 GPX6 GSG1 HPCA HTR1D HTR6 IDO1 IL13 IL17RC IL6 INF2 INHBA ITGA5 ITGA9 KCNAB1 KCNIP2 KCNQ1 LDOC1 LINGO3 LMO7 LPL LRRC10 LRRC10B LTA MCM3 MCTP1 MEIS2 MGAT5 MME MPZ MYO3B NEXN NGEF NGFR PDE10A PDE1B PDE7B PENK PHEX PPP1R1B PTGFR PTPN7 RAD51 RAPSN RARB RASD2 RASGRP2 RGS20 RGS9 RNF17 RUNX1 RXRG RYR1 SCN4B SCUBE3 SERPINA9 SH3RF2 SLC22A1 SLC22A2 SLC22A3 SLC35D3 SMPD3 SOWAHA SPATA1 SPIC SPINK1 SSTR5 STRN SYNC SYNDIG1L SYT2 SYTL5 TAC1 TAGAP TBC1D8 TCP11 TESC TIAM2 WNT2 WNT8B

Column: NIHMS1734801-supplement-1734801_Supp_table.xlsx-5B-Medium_Spiny_Neuron_D2R
Caption: at WiCell confirmed normal karyotype of all donor lines. Donor meta-data are included in **Supplementary Table 1A**
Genes (137): ABI3 ABRA ACTN1 ACTN2 ACVR1C ADAMTS3 ADCY5 ADORA2A ANKRD33 ANKRD63 ANO2 ANO3 ARHGAP10 ARHGDIB ARPP21 ASB11 AURKA BAIAP2 BCL11B C1GALT1 C6 C7 CBR3 CD27 CD3E CD4 CD6 CHAD CKM CLDN2 CLEC12A CLSPN COCH COL4A3 CSF2 CYP2S1 DACH1 DGKB DLX6 DRD1 DRD2 EPHA1 EPM2A EPO EPOR ERCC6L FGF3 FOXO1 FRRS1 FUT1 GLI3 GNAL GNG7 GPR18 GPR6 GPR88 GPRIN3 GPX6 GSG1 HPCA HTR1D HTR6 IDO1 IL13 IL17RC IL6 INF2 INHBA ITGA9 KCNAB1 KCNH4 KCNIP2 KCNJ4 KCNQ1 LCOR LDOC1 LINGO3 LPL LRRC10 LRRC10B LTA MCM3 MEIS2 MGAT5 MME MPL MYO3B NEB NEXN NGEF NGFR NT5E PDE10A PDE1B PDE7B PENK PHEX PPP1R1B PRIMA1 PRSS2 PTGFR PTPN7 RAD51 RAD54L RARB RASD2 RASGRP2 RETN RGS20 RGS9 RNF17 RUNX1 RXRG RYR3 SCN4B SCUBE3 SERPINA9 SH3RF2 SLC22A1 SLC22A2 SLC24A4 SMPD3 SOWAHA SP9 SPATA1 SPATA2L SPIC SPINK1 STRN SYNC SYNDIG1L SYT2 SYT6 TAGAP TCP11 TESC TMEM200B

Column: NIHMS1734801-supplement-1734801_Supp_table.xlsx-5B-Mgl1
Caption: at WiCell confirmed normal karyotype of all donor lines. Donor meta-data are included in **Supplementary Table 1A**
Genes (125): AIF1 ARHGAP30 ARHGAP9 BANK1 BCL3 BIN2 BLNK C1QB C1QC C3AR1 C5AR1 CASS4 CCL22 CCL3 CCL4 CCL5 CCR2 CCR5 CCR6 CCRL2 CD14 CD37 CD53 CD72 CD74 CD84 CD86 CLCNKB CLEC4D CRYBB1 CSF3 CSF3R CTSS CX3CR1 CXCL10 CXCL16 CXCL2 DCSTAMP DOCK2 ERP27 FAM167B FCRL1 FERMT3 GDF15 GNA15 GPR183 GPR65 GPR84 HAVCR2 HCLS1 HCST HK2 HPGDS HVCN1 IL10RA IL1A IL1B IL33R IRF5 IRF8 ITGAM ITGB2 KLRD1 LAPTM5 LRRC25 MLXIPL MPEG1 NCF1 NCF2 NCF4 NCKAP1L NEURL3 NFKBIZ NLRP3 NRAP OSM P2RY12 P2RY13 PARP10 PARVG PIEZO1 PLAU PLBD1 PLEK POF1B PSMB9 PTAFR PTGS2 PTPN6 RAB20 RAC2 RBM47 REL RGS1 RHBDF2 RHOH RIN3 RUNX3 SAMSN1 SCIMP SELPLG SLAMF8 SLAMF9 SLC11A1 SLC15A3 SLC2A5 STAP1 TBX1 TGIF1 TLR1 TLR2 TLR7 TMEM119 TNF TNFAIP2 TNFAIP3 TNFRSF1B TRAF3IP3 TREM2 TRIM47 UPP1 VAV1 VSIR ZC3HAV1 ZFP36

Column: NIHMS1734801-supplement-1734801_Supp_table.xlsx-5B-Mgl2
Caption: at WiCell confirmed normal karyotype of all donor lines. Donor meta-data are included in **Supplementary Table 1A**
Genes (140): ABCC3 ABI3 ADAM33 ADRB2 ADTRP AFP ARHGAP4 ASCL2 ASGR2 BATF3 BIN2 BTK C1QA C1QB C1QC C1QTNF6 CASP4 CASP8 CASS4 CCL22 CCR5 CCR6 CD180 CD53 CD79B CD80 CD86 CEBPA CFHR1 CLEC4F CLIC3 CMTM7 CPN1 CRYBA4 CRYBB1 CSF1R CSF3 CSF3R CTSS CX3CR1 CYTH4 ENTPD1 FAM167B FAP FBP1 FERMT3 FGD2 GAL3ST4 GBGT1 GCNT1 GPR34 HAVCR2 HCAR2 HEXB HHEX HK2 HVCN1 IL10RA IL15 IL16 IL1A IL1RN INPP5D IRF5 IRF8 ITGAM ITGB2 ITPRIPL1 KCNJ13 KIF24 LACC1 LAIR1 LAPTM5 LCP2 LPXN LRAT LY86 MAP3K8 MMS22L MPEG1 MROH2B MROH7 NCF1 NCF2 NCF4 NCKAP1L NEURL3 NFAM1 NLRP3 OLFML3 P2RY12 P2RY13 P2RY6 PARVG PIK3CG PILRA PKN3 PLD4 PMEL PON1 PPP1R3B PRR32 RAC2 RASAL3 RGS1 RHOH RNASE4 SAMSN1 SASH3 SCIMP SELPLG SLAMF6 SLAMF8 SLC15A3 SLC16A8 SLC25A43 SLC2A5 SLC7A7 SPI1 SUSD3 TBXAS1 TEC TECRL TFEC TGM2 TIPE2 TLR2 TLR5 TLR9 TMEM119 TMEM139 TNFAIP2 TNFRSF17 TREM2 TTR VAV1 VSIR WAS WDFY4 WFDC2

Column: NIHMS1734801-supplement-1734801_Supp_table.xlsx-5B-Myelin_forming_oligodendrocytes_1
Caption: at WiCell confirmed normal karyotype of all donor lines. Donor meta-data are included in **Supplementary Table 1A**
Genes (131): ADAMTS4 ADGRG3 AFDN ANGPT4 ARHGEF19 ARPC1B ATOSA ATP10B ATP8B1 BEX3 BMF BTBD16 CARD19 CARMIL1 CARMIL3 CASR CDC42EP1 CDC42EP2 CDH19 CERS2 CLDN11 CLDN14 CLIC4 CMTM5 CNP CPM CREB5 CSRP1 DDR1 DOCK10 ELOVL1 ELOVL7 ERBB3 ERMN FA2H FGFR2 FRMD8 GAB1 GAL3ST1 GALNT6 GAMT GAREM1 GJC2 GP2 GPR37 GPR62 GRB14 GRK2 GSN HIKESHI HOXA4 HOXD8 IL12RB1 IL23A INSC INTS6L ITGAD ITGAX ITGB8 KMT5B KMT5C KNL1 LAD1 LDLRAP1 LPAR1 MAG MAL MBP MCAM MIA2 MIGA1 MIGA2 MOBP MOG MRPL58 MYRF NAXD NDUFAF8 NFASC NINJ2 NIPAL4 NKX6-2 OLIG1 OLIG2 OPALIN PADI2 PDLIM2 PLA2G4A PLAT PLEKHG3 PLEKHH1 PLLP PLP1 PPP1R14A PRIMA1 PROM1 PRUNE1 RAB44 RAB7B S1PR5 SEC14L5 SELENOF SELENOI SELENOK SELENOM SELENON SELENOO SELENOS SELENOT SEMA3D SERINC5 SGK2 SIRT2 SLC45A3 SMCO3 SNX33 SPOUT1 TEPSIN TJAP1 TMBIM1 TMEM123 TMEM125 TMEM141 TMEM278 TMEM98 TNNI1 TSPAN15 TSPAN2 TWNK UNC5B ZDHHC9

Column: NIHMS1734801-supplement-1734801_Supp_table.xlsx-5B-Myelin_forming_oligodendrocytes_2
Caption: at WiCell confirmed normal karyotype of all donor lines. Donor meta-data are included in **Supplementary Table 1A**
Genes (132): ABHD4 ADAMTS4 ADAMTSL4 AFDN ANGPT4 ANKUB1 ARHGEF19 ARPC1B ASPA ATP8B1 BEX3 BMF BTBD16 CACNA2D4 CARMIL3 CD82 CD9 CDC42EP1 CDH19 CERS2 CLDN11 CLDN14 CLIC4 CMTM5 CNP CPM CRYAB CSRP1 DDR1 DOCK10 EFHD1 ELOVL1 ELOVL7 ENPP2 ERBB3 ERMN EVI2A FA2H FRMD8 GAL3ST1 GALNT6 GAMT GAREM1 GJB1 GJC2 GPR37 GPR62 GRB14 GRK2 GRK3 GSN HIKESHI HOXB8 HOXB9 HOXD8 INSC INTS6L ITGAD ITGAX KMT5B KMT5C LPAR1 MAG MAL MBP MCAM MIA2 MIGA1 MIGA2 MOBP MOG MRPL58 MYRF NAXD NDUFAF8 NINJ2 NIPAL4 NKX6-2 NOD1 OLIG1 OLIG2 OPALIN OPN4 PDLIM2 PHLDB1 PLEKHG3 PLEKHH1 PLLP PLP1 PPP1R14A PRKCQ PRUNE1 RAB44 RAB7B RTKN S1PR5 SACK1D SEC14L5 SELENOF SELENOH SELENOI SELENOK SELENOM SELENON SELENOO SELENOS SELENOT SELENOW SERINC5 SGK2 SLC45A3 SLPI SMCO3 SNX33 SP7 SPOUT1 TEPSIN THBS3 TJAP1 TLL2 TMBIM1 TMEM125 TMEM141 TMEM278 TMEM98 TNFAIP6 TNNI1 TSPAN15 TSPAN2 TWNK UNC5B ZDHHC9

Column: NIHMS1734801-supplement-1734801_Supp_table.xlsx-5B-Neural_Progenitors
Caption: at WiCell confirmed normal karyotype of all donor lines. Donor meta-data are included in **Supplementary Table 1A**
Genes (141): ANKLE1 ARHGAP11A ARHGEF39 ASF1B ASPM ATOH8 AURKA AURKB BARHL1 BIRC5 BRIP1 BUB1 BUB1B CCNA2 CCNB2 CCNF CDC20 CDC25C CDC45 CDCA2 CDCA3 CDCA5 CDCA8 CDK1 CDK2 CDKN3 CELA3A CENPA CENPE CENPF CENPH CENPK CENPM CENPP CEP55 CHAF1B CKAP2 CKAP2L CKS1B CKS2 CLSPN CORIN CRABP2 DBF4 DBX1 DDIAS DKK2 DLGAP5 DMRTA2 DSCC1 ECT2 EFCAB11 EME1 ERCC6L ESCO2 ESPL1 EXO1 FANCA FANCI FBXO5 FIGNL1 FOXB1 FOXM1 GEN1 GTSE1 HES5 HMGB2 HMMR IGF2BP1 IQGAP3 JHY KIF11 KIF14 KIF15 KIF18A KIF18B KIF20A KIF20B KIF23 KIF24 KIF2C KNSTRN KRT4 LCN9 LMX1A LRR1 MBL2 MCM5 MDFI MDK MELK MFNG MIS18BP1 MKI67 MSX2 MXD3 NCAPG NCAPH NDC80 NEIL3 NEK2 NEUROG1 NEUROG2 NSL1 NUF2 NUSAP1 OIP5 OTX2 PBK PCLAF PIF1 PLK1 POLE PRC1 PRR11 RAD51AP1 RAD54L RRM2 RSPO2 SAPCD2 SHCBP1 SKA1 SKA3 SPC24 SPC25 SPDL1 TACC3 TEAD2 TGIF2 TICRR TK1 TOP2A TPX2 TROAP TTK TUBA1C TYMS UBE2C UHRF1 WNT8B ZBTB42

Column: NIHMS1734801-supplement-1734801_Supp_table.xlsx-5B-Newly_formed_oligodendrocytes_1
Caption: at WiCell confirmed normal karyotype of all donor lines. Donor meta-data are included in **Supplementary Table 1A**
Genes (121): ADAMTS4 ALOX5 ARPC1B ASAP3 ATP10B ATP6V0A2 BCAN BCAS1 BEX3 BFSP2 BRCA1 CARMIL1 CARMIL3 CHST3 CMTM7 CNKSR3 COL9A1 COL9A3 CSAD CTNNAL1 DCT DEPDC1B DMRTA1 DNAH10 DOCK6 DUSP15 EGFLAM ELOVL7 ENPP6 EPB41L2 ERP27 ESRP1 ETV6 FAM89A FHL3 FKBP9 FRMD4A GAREM2 GJC3 GLTP GPR17 GRK2 GRK3 HIKESHI INPPL1 ITGB7 ITPR2 KANK1 KLHL5 KMT5B KMT5C KRT40 LPAR3 LY6G6D LY6G6F MATN1 MATN4 MBP MFSD2A MIA2 MIGA1 MIGA2 MOB3B MPZL1 MROH2B MRPL58 MYRF NAXD NDUFAF8 NEU4 NFASC PARVB PELI1 PIK3R3 PLD1 PLXNB3 PMEL PNPLA3 PRKCQ PROM1 PRUNE1 PYCR1 RASGEF1B RASSF10 RBPJL RHBDL2 RINL RND2 RNF122 RRAS2 SAPCD1 SCRG1 SELENOF SELENOI SELENOK SELENON SELENOO SELENOS SELENOT SELENOW SEMA3D SEMA4D SGK2 SIRT2 SLC44A1 SNX18 SOX10 SPOUT1 SPSB1 SRPK3 STARD13 STEAP1 SYDE2 TCF7L1 TEPSIN TMEM163 TMEM40 TMPRSS5 TNS3 TWNK UST

Column: NIHMS1734801-supplement-1734801_Supp_table.xlsx-5B-Newly_formed_oligodendrocytes_2
Caption: at WiCell confirmed normal karyotype of all donor lines. Donor meta-data are included in **Supplementary Table 1A**
Genes (129): ADAMTS4 ALOX5 ARPC1B ATP10B B3GNT9 BCAN BEX3 BFSP2 BTBD16 CARMIL1 CASR CCNYL1 CDH20 CHST3 CLDN11 CLDN14 CMTM7 CNKSR3 CNP COL20A1 COL9A3 CTSO DDR1 DEPDC1B DMRTA1 DOCK6 DUSP15 EGFLAM ELOVL1 ELOVL7 EML1 ENPP6 ERBB3 ERP27 ETV6 FAM107B FHL3 FKBP9 GAL3ST1 GAMT GAREM2 GJC2 GLTP GNG12 GP2 GPR17 GRK2 GRK3 HIKESHI HOXB8 IL12RB1 IL23A INPPL1 ITGB7 ITPR2 KANK1 KMT5B LAD1 LDAF1 LDLRAP1 LPAR1 LPAR3 LSS LY6G6F MAG MBP MCAM MFSD2A MIA2 MIGA1 MIGA2 MOB3B MOBP MROH2B MRPL58 MVD MYRF NAXD NCKAP5 NDUFAF8 NFASC NINJ1 NIPAL4 OLIG1 OLIG2 PARVB PLA2G4A PLAT PLLP PLXNB3 PROM1 PRUNE1 RAB7B RAP2A RASSF10 RELL1 RINL RNF122 RRAS2 S1PR5 SCRG1 SELENOF SELENOI SELENOK SELENON SELENOO SELENOS SELENOT SEMA3D SEMA4D SEMA6A SGK2 SIRT2 SLC12A2 SLC44A1 SPOUT1 SRPK3 SYDE2 TEPSIN TFEB TMEM125 TMEM141 TMEM163 TMEM40 TMPRSS5 TNS3 TSPAN15 TSPAN2 TWNK

Column: NIHMS1734801-supplement-1734801_Supp_table.xlsx-5B-Oculomotor_and_Trochlear_nucleus_embryonic_neurons
Caption: at WiCell confirmed normal karyotype of all donor lines. Donor meta-data are included in **Supplementary Table 1A**
Genes (124): A1BG ABCC6 ADAD2 ADAMTS7 ALLC B3GNT5 BPIFA3 BPIFB2 CABP2 CAMP CCNB3 CDCP1 CDK15 CELA2A CFI CHRNB4 CLCNKB CLDN17 CPS1 CRB1 CTSE CXCL13 DACH2 DCX DDAH2 DKK1 DPYSL3 ECT2L ESRRB ESRRG ESYT1 F11 FAM131C FAM50B FAM89A FBLIM1 FBXL7 GARIN3 GCKR GFRA3 GLIPR2 GNAT1 GPC2 GPR139 HAS3 HEATR9 HOXA1 HS3ST3B1 IGFBP5 IKZF3 IL11 IRX2 IRX3 ISL1 JHY JSRP1 KCP KERA KRT39 LHX4 LRRC38 MEX3A MGAM MICAL1 MICALL2 MORC1 MSGN1 MYOM2 MYOZ3 NEFL NEIL3 NEUROG2 NKX6-1 NPFFR2 NREP NT5C1A NXPH4 OTX2 PHOX2A PHOX2B PIRT POU4F2 PPP1R1C PRDM6 PRPH PRR11 PRSS41 PTGER2 PTPN7 PVALB RAPSN RDH8 RFX8 RP1 RPRM SACK1G SBK1 SEMA3D SH3BP2 SIM2 SLC18A1 SLC18A3 SLC28A3 SLC2A7 SLC5A7 SLC6A12 SLCO5A1 SLIT3 SNCG SPP2 STAC SYTL3 TAL2 TBX20 TERB1 TES TFPI2 TMEM221 TNFRSF13B TRIM67 TTLL10 USP26 UTS2B WDR72

Column: NIHMS1734801-supplement-1734801_Supp_table.xlsx-5B-Oligodendrocyte_Precursor
Caption: at WiCell confirmed normal karyotype of all donor lines. Donor meta-data are included in **Supplementary Table 1A**
Genes (136): ABHD2 ADAM12 ADAMTSL3 AFAP1L2 AFDN ANGPTL1 ANKLE1 ARHGAP31 ASCL1 B3GNT7 BCAN BEX3 BRICD5 BRIP1 C1QL1 CACNG4 CALCRL CARMIL1 CARMIL3 CASKIN2 CAV1 CCND1 CDCA2 CDK2 CHAF1B CHST5 CHST7 CSPG4 DSCC1 E2F7 E2F8 EDNRB EFS EMID1 ESCO2 ETV4 FAM89A FANCA FIGNL1 FZD9 G0S2 GAREM1 GAREM2 GAS1 GPNMB GPR17 GRK2 GRK3 GSAP GSX1 GUCY2F HAPLN3 HIKESHI INTS6L IQGAP3 KCNIP3 KIF14 KIF15 KIF18B KIF7 KMT5B KMT5C KNL1 KRT1 LAD1 LHFPL3 LOXL3 MAPK7 MATN4 MCM5 MEOX1 MIA2 MIGA1 MIGA2 MKI67 MMP15 MMP2 NAXD NDUFAF8 NEIL3 NEU4 NFATC1 NOTCH1 OLIG1 OLIG2 PCDH15 PDGFRA PGLYRP1 PMEL PPOX PRR11 PRRX1 PRUNE1 PTPRZ1 PXDC1 RBPJL RGCC RLBP1 RNF43 S100A1 S100A3 S100A4 S1PR2 SAPCD2 SCEL SELENOF SELENOH SELENON SELENOT SELENOW SEMA3D SH3BP4 SHC4 SKA3 SNX22 SOX10 SOX21 SOX3 SOX6 SOX8 SPOUT1 SPRY1 SPRY4 SUSD5 TCF19 TEPSIN TMEM100 TMEM200B TMEM255B TRAF4 TRDN TWNK UHRF1 VCAN XYLT1 ZCCHC24

Column: NIHMS1734801-supplement-1734801_Supp_table.xlsx-5B-Peric
Caption: at WiCell confirmed normal karyotype of all donor lines. Donor meta-data are included in **Supplementary Table 1A**
Genes (124): ABCC9 ACE2 ACER2 ACVRL1 ADAP2 ADGRF5 AJUBA ALOX12B ALX1 ALX3 ANGPTL2 ANO1 APOLD1 ART3 ASPN ATP13A5 ATP2A3 BCL2L12 BMP5 BMX C1QTNF7 CALHM2 CARD6 CASP8 CASQ2 CCM2L CCR8 CD248 CDH5 CDK6 CDKN2B CLDN6 COBLL1 COL5A3 CRIP1 CSPG4 CXCL12 CYYR1 DES DLL4 EHD2 ENPEP EPAS1 EPHX3 ESAM FAS FBP2 FLT1 FOXS1 FZD6 GBP3 GBP5 GGT5 GIMAP8 GPER1 GPR20 GPRC5C HEYL HHEX HIGD1B HMGCS2 HTRA4 IFITM3 IL27 IL2RA IRF7 ITGA1 ITPRIPL2 KCNJ8 LAMB2 LAMC3 LOXL4 LRRC25 MAGIX MALL MGP MMRN2 MYL9 NAALAD2 NOTCH3 NOTCH4 OLFML2A OSMR P2RX1 P2RY14 PAQR5 PDGFRB PKN3 PLA1A PLEKHG2 PPIC PRICKLE3 PSMB9 PTPRB RAMP2 RBPMS REM1 RGS5 RPL3L SHE SLC22A8 SLC38A11 SLC52A3 SLFN5 SNAI1 SOD3 SOX17 SP6 STAP2 SYT15 SYTL4 TBX2 TBXA2R TCAF2 TEK TIE1 TM4SF1 TMPRSS11A TNXB TRIM47 UNC45B VTN WWTR1 ZBTB42

Column: NIHMS1734801-supplement-1734801_Supp_table.xlsx-5B-Pvm1
Caption: at WiCell confirmed normal karyotype of all donor lines. Donor meta-data are included in **Supplementary Table 1A**
Genes (121): AADAC AADACL2 ADGRE1 ADRB2 AIF1 ANGPTL7 AOAH ARHGAP45 BANK1 BATF BIN2 C1QA C1QB C1QC C3AR1 C5AR1 CASP4 CASS4 CCL2 CCL24 CCL3 CCL4 CCR1 CCRL2 CD14 CD163 CD200R1 CD48 CD53 CD68 CD79B CD86 CFHR1 CH25H CLEC12A CLEC4D CLEC5A CLEC7A CMTM7 CSF1R CTSC CXCL1 CXCL10 CXCL2 CXCR3 CYBB DAB2 DHRS9 DNASE1L3 ELF4 F13A1 FCER1G FCGR2B FOLR2 FPR1 GNA15 GPR160 GPR183 GPR65 HCAR2 HCLS1 HSD17B13 IFNB1 IGSF6 IL10 IL10RA IL1B ITGB2 KMO LAPTM5 LILRA5 LTC4S LYL1 LYVE1 MAB21L3 MMP13 MRC1 MS4A7 MSR1 NCKAP1L NLRP3 NRAP OAS2 OSM P2RY6 PF4 PLEK PRSS55 PSD4 PTAFR PTPN6 PTPRC RAC2 RGS18 SIGLEC1 SLC37A2 SLC7A7 STAB1 STAP1 STEAP4 SYK TBXAS1 TGM1 THEMIS2 TICAM2 TIPE2 TKTL1 TLR1 TLR2 TLR6 TLR7 TLR8 TMEM221 TNF TNFRSF14 TNFRSF17 TNFSF18 TRIM47 TSLP TYROBP WAS

Column: NIHMS1734801-supplement-1734801_Supp_table.xlsx-5B-Pvm2
Caption: at WiCell confirmed normal karyotype of all donor lines. Donor meta-data are included in **Supplementary Table 1A**
Genes (128): ABCA9 ABCC3 ADGRE1 ADRB2 AIF1 ALOX5AP ANGPTL7 AOAH APOBEC1 ARHGAP19 ARHGAP45 ARHGAP9 ARL11 ASB10 BATF C1QA C1QB C1QC C2 C3AR1 C5AR1 CCL11 CCL24 CCR1 CCR3 CD163 CD200R1 CD48 CD68 CD84 CD86 CFH CHP2 CLEC5A CLEC7A CMKLR1 CMTM7 CRYBA4 CSF1R CTSC CXCR3 CYBA CYBB CYSLTR1 CYTH4 DAB2 DDX60 DSE EPSTI1 F13A1 FBP1 FCER1G FCGR2B FCGRT FERMT3 FES FOLR2 FPR1 GBGT1 GPR160 GPR183 GPR65 GUCA2A HCST HFE HPGD HPGDS IGSF6 IL1RN IL21R IL36R IL4 IRF8 KMO LAPTM5 LILRA5 LRRC25 LTC4S LY86 LYL1 LYVE1 MRC1 MS4A7 MSR1 MYO1F NCKAP1L NLRC4 OAS2 P2RX7 P2RY13 P2RY6 PF4 PLD4 PTAFR PTPN18 PTPRC RAC2 RGS18 RNASE4 SLAMF6 SLC11A1 SLC37A2 SMAGP SPI1 SPIC STAB1 STAP1 TFEC TGFBI TGM1 THEMIS2 TIFAB TIMD4 TIPE2 TLR4 TLR5 TLR7 TLR8 TMEM221 TNFRSF14 TNFRSF17 TNFSF18 TREM2 TSLP TXNIP TYROBP UBA7 WAS

Column: NIHMS1734801-supplement-1734801_Supp_table.xlsx-5B-Radial_glia_like_cells_1
Caption: at WiCell confirmed normal karyotype of all donor lines. Donor meta-data are included in **Supplementary Table 1A**
Genes (140): AJUBA ARHGAP11A ARHGEF39 ASF1B ASPM AURKB BIRC5 BNC1 BRIP1 BUB1 BUB1B CCNA2 CCNB2 CDC20 CDC25C CDC45 CDCA2 CDCA3 CDCA5 CDCA8 CDK1 CDK2 CDKN3 CELSR1 CENPA CENPE CENPF CENPM CENPN CEP55 CGA CKAP2 CKAP2L CKS1B CKS2 COL2A1 CORIN CRIPTO DLGAP5 DPEP3 DSCC1 ECT2 EFCAB11 EFNA4 EME1 EPPK1 ESCO2 EXO1 FABP7 FANCA FGFBP3 FGR FIGNL1 FOXB1 FOXM1 FZD2 FZD9 GCM1 GHRHR GINS2 GTSE1 HAS2 HES5 HMGB2 HMMR IGF2BP1 IQGAP3 KIF11 KIF14 KIF15 KIF18A KIF18B KIF20A KIF20B KIF23 KIF2C KNSTRN KRT81 LIPG LRP2 LRR1 MASTL MCM10 MCM3 MCM5 MDFI MDK MELK MIS18BP1 MKI67 MXD3 MYOZ3 NCAPG NCAPH NDC80 NEIL3 NEK2 NEUROG1 NUF2 NUSAP1 OIP5 OTX2 PAX3 PBK PCLAF PIF1 PLEKHG2 PLK1 PRC1 PRR11 PTX3 RRM2 SACK1B SAPCD2 SHCBP1 SHISA3 SKA1 SKA3 SLC17A4 SLC43A1 SPC24 SPC25 SPDL1 TACC3 TEAD2 TK1 TOP2A TPX2 TREH TROAP TRPV5 TTK TUBA1C UBE2C UHRF1 VEPH1 VIM XCR1 ZAR1L ZBTB42

Column: NIHMS1734801-supplement-1734801_Supp_table.xlsx-5B-Radial_glia_like_cells_2
Caption: at WiCell confirmed normal karyotype of all donor lines. Donor meta-data are included in **Supplementary Table 1A**
Genes (133): A2M ALDH1L1 ALPL ANKLE1 ARHGEF39 ASPM AURKB BIRC5 BRIP1 BUB1 CCDC190 CCNB3 CDC20 CDC25C CDCA2 CDCA3 CDCA5 CDCA8 CDK1 CELSR1 CENPE CENPF CENPH CEP55 CFAP100 CHMP4C CHTF18 CKAP2 CKAP2L CKS2 COL22A1 COL2A1 CYBRD1 CYP26B1 DLGAP5 DNAJB13 DSCC1 DYTN ECT2 EDNRB EME1 ERBB2 ESCO2 EXO1 FABP7 FANCA FBXO5 FCRL5 FGFBP3 FOXB1 FOXD4 FSHB FZD2 FZD9 GPRC6A GPX8 GTSE1 HAS2 HES5 HMGB2 HMMR IQGAP3 IRX2 ITGA2 ITGB5 KDELR3 KIF11 KIF15 KIF18A KIF18B KIF20A KIF23 KIF2C KNSTRN LHCGR LIPG LRIG1 LRR1 MDFI MDK MELK MGST1 MIS18BP1 MKI67 MLPH MSX2 MXD3 NCAPG NCAPH NDC80 NEIL3 NEK2 NRARP NTN1 NUSAP1 OIP5 PAX3 PBK PCLAF PDPN PIF1 PIPOX PLK1 PRC1 PRSS35 PTX3 RRM2 SALL3 SHISA3 SKA1 SKA3 SLC2A4 SOX21 SPC24 SPC25 SPDL1 SRPX STIL TACC3 TEAD2 TK1 TNC TOP2A TPX2 TRIM31 TROAP TTK UBE2C UHRF1 UPP1 VCAM1 VEPH1 VSX2

Column: NIHMS1734801-supplement-1734801_Supp_table.xlsx-5B-Radial_glia_like_cells_3
Caption: at WiCell confirmed normal karyotype of all donor lines. Donor meta-data are included in **Supplementary Table 1A**
Genes (144): A1BG ADGRV1 AHRR AKAP14 ALDH1L1 ALPL APOH ARMC3 ATOH8 BBOX1 C1QTNF6 CAPSL CCDC110 CCDC190 CCDC3 CCDC60 CD36 CELSR1 CFAP100 CFAP126 CFAP184 CFAP43 CFAP52 CFAP53 CFAP65 CFAP77 CIMAP3 CIMIP2B CLDN19 CLEC3B CNPY1 COL22A1 COL2A1 COL4A5 CP CPLX4 CPXM1 CYBRD1 DNAAF3 DNAJB13 DYNLRB2 E2F7 EDNRA EDNRB EMP1 ENKUR ERBB2 EYA4 FABP7 FAM167A FAM216B FAM221A FCRL5 FERMT1 FGFBP3 FGL2 FKBP10 FMO4 G6PC2 GAS2L2 GDF6 GDPD2 GLB1L2 GLIPR1L2 GMNC GOT1L1 HEPH HES1 HS3ST6 HYAL1 ISL2 ITGB5 KIF6 LHCGR LIPG LRIG1 LRP2 LRRC17 MACC1 MAP7D3 MDFI MFAP2 MGST1 MLF1 MROH9 MYH8 MYOM3 NEUROG1 NKX2-4 NOS2 NOTCH3 NPL NTN1 NTN4 ODAD1 P2RX6 P4HA3 PAX4 PHEX PI15 PIPOX POU4F2 PRDM6 PRELID2 PROM1 PRSS35 PTPRH PTX3 PXDC1 PYGL RAG1 RDH8 RHBG RIBC2 RP1 SERPINH1 SFRP1 SH2D4A SHH SLC14A1 SLC15A2 SLC25A18 SLC2A10 SLIT2 SMO SPATA17 SPDL1 SPEF2 SPON1 SULF1 TDRD1 TEAD2 TECRL TEKT4 TGIF2 TNNT3 TRAF1 UBXN10 VEPH1 VGLL3 VIM VIT VSTM4 VSX2

Column: NIHMS1734801-supplement-1734801_Supp_table.xlsx-5B-Red_nucleus_embryonic_neurons
Caption: at WiCell confirmed normal karyotype of all donor lines. Donor meta-data are included in **Supplementary Table 1A**
Genes (128): ADAMTS7 ADGRF3 ADTRP AOAH ARL11 ATP6V0A4 ATP7B B3GNT5 BHLHA15 BTNL9 C1QL2 C1QL4 CABP2 CASP3 CCDC15 CDCP1 CELA2A CELA3B CENPH CLEC1A CLEC7A DCX DDIAS DENND1C DMBT1 DMRTA2 DMRTB1 DNAJC22 DPYSL3 DUOX2 EMX2 ESRRG FAM163A FAM170A FBLIM1 FBLN7 FBXL7 FMO4 FNDC7 FOXA2 GABRR1 GATA3 GIPR GLIPR2 GPAT2 GPC2 GPR139 GPR143 GPR156 IGLON5 IRX2 IRX4 ITGA2 KCNH4 KCP KRT19 KRT20 LCK LHX1 LHX5 LNX2 MATN3 MEOX2 MEP1A MEX3A MICALL2 MORC1 MOV10L1 MYC MYOZ2 NAT2 NEIL3 NEMP1 NKAIN3 NPFFR2 NREP NRG4 NXF3 OBSCN OCA2 PATE2 PBX3 PITX2 PLEK2 POSTN POU4F1 POU4F2 PPP1R14B PPP1R1C PTCH2 PTPRH PYGL RBP1 RECQL4 ROR1 SACK1B SAMD10 SBK1 SDC1 SERINC4 SERPINB7 SLC25A41 SLC7A11 SLCO5A1 SOX11 SOX12 SPSB4 ST6GAL2 ST8SIA2 STK32B TES TFAP2A TJP3 TRIM67 TRIM71 TRIOBP TTC22 TTLL8 TUBA1A TUBB2B VASH2 VAV2 WDR72 WDR86 YBX1 YBX2 ZBTB12 ZBTB8A

Column: NIHMS1734801-supplement-1734801_Supp_table.xlsx-5B-S1PyrDL
Caption: at WiCell confirmed normal karyotype of all donor lines. Donor meta-data are included in **Supplementary Table 1A**
Genes (134): AADAC AADACL2 ADAMTS13 ALOX12B ANKRD33B ARHGAP15 ARHGAP25 ASB11 ASB18 ASPG ATP2C2 BATF3 BHLHA9 BLNK BMP3 CATSPERZ CCKBR CCR5 CCR7 CD6 CD7 CDCP1 CDK6 CLCNKB CLDN22 COL6A1 CXCL5 CXCR6 CYP11A1 CYP4B1 DKKL1 DMKN DPP4 DTL EMX1 ESPNL FABP12 FAM221B FAP FGF5 FGG FHL2 FRZB FST GCNT4 GJD3 GLT8D2 GPNMB GUCA2A HERC6 HGF HKDC1 HS3ST2 HSD11B1 HSPB3 HTR1F ICAM4 IGFBP6 IL17RA IL17RE IL5RA JAML KAZALD1 KCNH3 KCNJ4 KCNK4 KLHL34 KLHL40 KRT12 KRT20 LAX1 LIPC LMCD1 LRRC14B LYZL4 MACC1 MCIDAS MEI1 MSC MSMB MUC13 MYL4 MYOC NECAB3 NEUROD2 NLRP6 NPTXR NRN1 NTN5 OCM OTOP2 OVOL2 PAX4 PCDHGC5 PLAUR PLG PRICKLE3 PRSS22 PRSS41 PTER PTGES3L PTGS2 PTH2 RASL10A RNF39 RSPO2 RXFP2 SATB2 SEC16B SLC17A3 SLC17A7 SLC30A2 SPI1 SPIC SPMAP2 STAP1 STAT4 SV2B SYT15 TAAR2 TBR1 THRSP TMEM40 TMEM74 TNFRSF25 TNNC1 TSKS UPB1 USP9Y VEGFD VIPR1 WNT6 XIRP2 ZAR1L

Column: NIHMS1734801-supplement-1734801_Supp_table.xlsx-5B-S1PyrL23
Caption: at WiCell confirmed normal karyotype of all donor lines. Donor meta-data are included in **Supplementary Table 1A**
Genes (141): ACTG2 ACVR1C ADAMTS13 ADRB1 AGMAT ALLC AP1M2 APOC4 ARHGAP10 ARPP21 ARR3 ASGR1 ATAD2 ATP1A1 ATP6V1C2 ATP6V1E2 BHLHE22 CACNG3 CAMK2N1 CAPS2 CCL17 CD7 CLDN22 CLEC18A COL13A1 CUX2 CYP4B1 DACT2 DAPL1 DCLK3 DDIT4L DUSP14 EFEMP1 EMX1 EVC2 EXPH5 EXTL1 FAP FGF5 FHL2 FRZB GCNT4 GLT8D2 GOLT1A GPHB5 GSG1L HCST HKDC1 HSPB3 IGFBP6 IGFN1 INHBA INHBE ITPKA KCNH3 KCNJ4 KCNK6 KCNV1 KRT12 LAMP5 LHX2 LINGO1 LRG1 LTBP2 MAPK4 MAS1 MATN3 MEF2C MLIP MPZL2 MUC13 MYBPC3 MYH6 NECTIN3 NEUROD1 NEUROD4 NEUROG2 NKX3-1 NPNT NTN5 NWD2 OCM OSBPL1A OTOP2 PAX4 PCDHGC5 PCSK9 PDZRN3 PGLYRP2 PHYHIP PLK5 PLXND1 PPARG PRDM8 PROSER2 PRSS22 PSRC1 PTGS2 QTMAN RAB40B RAD51AP2 RAG2 RASGEF1C RASL10A RASL11B RGS4 RGS6 ROPN1 RTN4R SAMD3 SATB2 SEC16B SEMA3A SERPINB8 SLC17A7 SLC24A4 SLC30A3 SLC34A1 SORBS2 SPHK1 STARD8 STAT4 STUM SYNPO SYTL1 TACR2 TBX22 TCAP TESC TGM3 TIAM2 TMEM215 TNNC1 TRDN TRIM42 TSKS UCN WNT10A WNT10B ZAR1L ZBTB18

Column: NIHMS1734801-supplement-1734801_Supp_table.xlsx-5B-S1PyrL4
Caption: at WiCell confirmed normal karyotype of all donor lines. Donor meta-data are included in **Supplementary Table 1A**
Genes (143): ACTRT2 ADAD2 ADRA1D ANGPTL3 ANKRD34C ARR3 ASB11 ASCL1 ASPRV1 ATP1A1 ATP6V1E2 BARX2 BOC CALHM2 CAMK2N1 CAMK4 CAMKK2 CATSPERZ CCDC3 CDH12 CLCA2 CNIH3 COCH CPNE9 CRHR1 CYP4B1 DACT2 DAPK2 DDIT4L DHRS11 DISC1 DKKL1 DNAJB7 DPYS DTL EMX1 EPHX3 EXPH5 FBP2 GDPD4 GK2 GOLT1A GRM2 GRM3 HERC6 HGF HKDC1 HOXD1 HSD17B13 HSPB3 HTR2A ICAM4 IGFN1 IL12A IL17RE IL31RA INHBE KCNH3 KCNH5 KCNK4 KRT12 LAMC2 LINGO1 LRP5 LRRC8B MACC1 MAP3K6 MAPK13 MEDAG MEF2C MEI1 MLIP MSMP MYBPH MYH7B MYLK3 NAA11 NEU2 NEUROD1 NEUROD2 NEUROD4 NGEF NPC1L1 NRG4 NRN1 OCM OSBP2 OSTN OVOL2 P2RX3 PDE6C PDZRN3 PLB1 PLCXD2 PLXND1 PPARG PRDM6 PRDM8 PRSS57 PTGFRN PYGM RASGEF1C RASL11B RECQL4 RGS4 RGSL1 RHBDF2 RORB RTN4R S100A3 SATB2 SCN1B SCNN1A SCUBE1 SGCD SHF SHISA3 SIDT1 SLAMF1 SLC13A5 SLC17A7 SLC2A4 SLC30A3 SLCO4C1 SOX18 SPNS3 STX1A SUSD5 SYTL1 TBR1 TCAP TGM3 TNFSF8 TNNC1 TRDN TSPAN11 UCN USP43 VSX2 WHRN WNT10A WNT9A XIRP2

Column: NIHMS1734801-supplement-1734801_Supp_table.xlsx-5B-S1PyrL5
Caption: at WiCell confirmed normal karyotype of all donor lines. Donor meta-data are included in **Supplementary Table 1A**
Genes (135): A2ML1 ACP7 ADAD2 ADAMTS8 ADCY1 ADGRD1 ALLC ANGPTL1 ANKRD33B ANXA11 ARHGAP25 ASB11 ASCL3 ASPG BAIAP2L1 BANK1 BLNK CCDC63 CCKBR CD7 CHRNA1 CHST9 CLIC5 COXFA4L2 CPLX3 CRHR1 CUZD1 DIAPH3 DIRAS2 DKKL1 DLEC1 DOK6 DPP4 DTL DYDC2 EMX1 EPGN EPSTI1 ESPNL ETV2 EXTL1 FAM163B FAM78A FCMR FGF16 FTCD GALM GRM2 HOXD11 HS3ST2 HS3ST6 HSPB2 HSPB7 IGFBP6 IKZF3 IL12A IL17RA JAML KCNH3 KCNIP3 KCNS1 KCNV1 KLHL40 LAMB3 LY6D LYZL4 MACC1 MAEL MEI1 METTL24 MYH2 MYH3 MYL4 NEUROD2 NGEF NLRP6 NOBOX NPC1L1 NPTX1 NR4A3 NTN5 NUGGC NXPH4 OTOP2 OVOL2 PAMR1 PARVG PCDHGA1 PCDHGB7 PCSK9 PDE4C PGK2 PHOSPHO1 PIK3R5 PPARG PPP1R13L PRICKLE3 PRR15 PTGER3 RASL10A RIBC1 RPL3L RTN4R RXFP2 SATB2 SCEL SCNN1A SCUBE1 SDR9C7 SERPINB8 SHC3 SLC16A10 SLC17A7 SLC43A1 SLC44A4 SOST SOWAHB SPNS3 SRPX2 STAT6 SULT2B1 SYTL1 TBR1 TCF23 TERB1 TIAM2 TLR5 TMEM200B TMEM40 TRAF5 TRPV6 TTC9B TTN VIPR1 WNT9A

Column: NIHMS1734801-supplement-1734801_Supp_table.xlsx-5B-S1PyrL5a
Caption: at WiCell confirmed normal karyotype of all donor lines. Donor meta-data are included in **Supplementary Table 1A**
Genes (131): ACBD7 ADAM33 ADAMTS18 ADRA1D AHRR ARHGAP15 ARL11 ASB11 ASB5 ATP1B4 BRINP3 CAV3 CCDC3 CCHCR1 CCKBR CD200R1 CD300LF CD7 CDK15 CFAP54 CHP2 CHRNA1 CLEC5A CRACR2A CRYBA4 DACT2 DCST1 DDIT4L DKKL1 DTL EAF2 EGR3 EMX1 ENDOU EPSTI1 EXPH5 FAM227B FAM78A FBP2 FERMT1 FGF5 FSBP GAL3ST4 GBGT1 GCNT4 GDF3 GDF5 GDPD4 GK2 GLP2R GNA15 GPR65 GPX2 GRAP2 GRM2 HAVCR2 HERC6 HGF HHATL HMOX1 HSPB3 HTR2B IGFBP6 IGFN1 IL12A IL17RE IL1R2 JSRP1 KCNAB3 KCNH5 KCNS1 KRT12 LPXN LRR1 LRRC25 LRRC8B MACC1 MAEL MEDAG MEF2C NAA11 NANOS3 NET1 NEU2 NEURL3 NFAM1 NKX3-1 NRG4 NTN5 OCM OVOL2 PAMR1 PRSS57 PTGDR2 PTPN22 PTPRCAP RARRES1 RAX RBM46 RBPJL RMDN2 RNF39 RORB SCN10A SLC12A8 SLC13A5 SLC22A12 SLC30A3 SPHK1 SPI1 STAT4 STK31 SYPL2 SYTL1 TBX22 TCAP TCF19 TCF23 TFAP2D TGM3 TICAM2 TMEM215 TNFRSF17 TNMD TNNC1 TSPAN11 UCN VAX2 VIPR1 WNT9A ZBTB42
